Paper: PMC3904823
Gene lists read by software from the paper's tables and supplementary files (Rummagene). Names were converted to human gene symbols, whatever the organism studied; row order is not kept.

Column: pone.0084611.s010.docx-0-Edge_3-7_396_-_UP_DOWN_1
Caption: 1E; Table S2. The genes that returned to their baseline state are listed in **Table S3**  Reversion of gene expression changes following the 2-week chronic exposure to 1 nM DOX. Edges 3–7 and 4–8 refer to the numbering system described in Fig. S1.(DOCX)  Click here for additional data file
Genes (321): ABCB6, ABHD5, ABTB3, ACAA1, ACLY, ACOT7, ACTA2, ADA, ADAM15, ADCK5, ADCY3, ADM, ADRM1, AEN, AGBL5, AGPAT2, AK1, ALDOA, AP1S1, AP2S1, AP3B2, ARFGAP1, ARHGEF18, ARPC5L, ATF3, ATOX1, ATP1A1, ATP1B3, ATP5MF, ATP6V0B, ATP6V0C, ATP6V0D1, ATP6V1E1, ATP6V1F, AURKAIP1, AVPI1, B4GALT1, BAIAP2, BAX, BCAP31, BMP7, BRMS1, BRPF1, CABYR, CCDC3, CCM2, CCND3, CCS, CD151, CD81, CDC25B, CDC37, CDIPT, CDKN1A, CDR2L, CEBPA, CEBPB, CFL1, CHSY1, CIAO2B, CIB1, CKS2, CLPTM1, CNFN, CORO1B, COX5B, COX6B1, COX8A, CRELD2, CRISPLD2, CSNK2B, CST3, CTH, CTNNA1, CTSB, CTSL, CYC1, CYTH2, DACT3, DBI, DCAF7, DCXR, DDOST, DEDD2, DEXI, DGKQ, DGUOK, DHDH, DHRS3, DOLK, DPYSL4, DRAP1, DUSP5, DYNLL1, EHD1, EI24, EIF2B2, EIF4A3, ENDOG, EPAS1, ESPN, EXOC7, FADS1, FAM53C, FAM89A, FASN, FDX2, FGFR3, FGFRL1, FOXC1, FSCN1, FUCA1, FZD9, G6PD, GADD45A, GADD45B, GALR2, GDF15, GLIPR2, GLS2, GM2A, GNAS, GPAA1, GPC1, GPRC5C, GPS1, GPS2, GPX4, GRIN2C, GRPEL1, GUK1, GYG1, H2AC18, H2AC20, H2AC21, H2AC25, H2AC8, H2AJ, H2BC12, H2BC21, H3-3A, H3-3B, HAGH, HBEGF, HES2, HES6, HIC2, HLA-A, HLA-E, HOXA5, HPCAL1, HRAS, HSPA1A, ID2, IDH2, IL17D, INPP1, INPPL1, IRX2, ISCU, ISG15, ITPRIPL2, JAG2, KAT8, KCTD5, KIAA2013, KREMEN2, LAMTOR2, LAPTM4B, LMF2, LMNA, LRPAP1, MAFB, MAN1B1, MCOLN1, MDH2, MDK, METRN, MFGE8, MGAT1, MIB2, MLEC, MMP15, MRPL33, MRPL53, MRPS12, MRPS6, MSX1, MTCH1, MXD4, MYL6, NACC2, NADSYN1, NARF, NCOA4, NDUFA13, NDUFA7, NDUFB2, NEU1, NINJ1, NMB, NME1-NME2, NOTCH1, NPEPL1, NSMF, NTRK1, NUDT16L1, NXF1, ODC1, OTUB1, PAM16, PDLIM7, PGAP6, PGD, PHETA1, PHLDA2, PHPT1, PHYH, PKM, POLDIP3, POLR2A, POLR2H, POR, PPM1D, PRDX1, PRDX6, PRMT1, PRNP, PRR7, PSMB10, PTPN1, RAB37, RAB7A, RALGDS, RAP1GAP, RASD1, RBM38, RBPMS2, RFNG, RHBDD2, RHBDF1, RHBDF2, ROM1, RPL34, RRAGA, S100A13, S100P, SAC3D1, SAT1, SBF1, SCYL1, SDC1, SELENOK, SERF2, SERPINE2, SERPINH1, SERTAD1, SFN, SIRPA, SLC25A25, SLC25A39, SLC29A4, SLC2A8, SLC30A3, SLC33A2, SLC3A2, SLC49A4, SLC6A8, SLC7A5, SLC9A1, SMAP2, SOD1, SOD2, SPHK1, SRF, SSR4, STUB1, STX5, SULF2, SURF1, SUSD6, SYNM, SYVN1, TAP1, TAX1BP3, TBX2, TENT5A, TESC, TESK1, TFF1, TFF3, TLCD1, TMA7, TMBIM6, TMEM134, TMEM158, TMEM208, TNFRSF10B, TP53I13, TP53I3, TPI1, TSPAN17, TSPAN4, TSPO, TYMS, UBA52, UBB, UBL5, UFSP1, UNC93B1, UPP1, UQCRQ, VASN, VPS37D, WDR1, XPC, YBX3, ZDHHC9, ZNF324, ZNF593, ZNHIT1

Column: pone.0084611.s010.docx-0-Edge_4-8_68_-_DOWN_UP_1
Genes (56): AARS1, ACKR3, ATP5MC2, ATP5PO, CCN5, CCND1, CD24, CDK4, CLIC1, COA3, COPS5, CXXC5, DDX1, DNMT1, DPY30, DYNLT2B, EIF3E, EIF4A2, ENY2, EPRS1, GNL3L, GPER1, GSTO1, HACD3, HEATR6, HNRNPA2B1, HNRNPD, HSP90AA1, KPNB1, LDHA, LSM2, LXN, MLPH, MRFAP1, MRPL22, MRPL24, MRPL3, PRR15L, PSMA4, RHOBTB3, RWDD1, SLC38A1, SLC38A2, SLC44A1, SLC7A2, SMARCA4, SRP9, SRSF6, SYTL2, TACSTD2, TBC1D9, TFPI, TMBIM4, TMEM14B, TUBA1B, XBP1

Column: pone.0084611.s011.docx-0-Edge_1-7_102_1
Caption: that remained, or became, differentially expressed specifically during chronic exposure to DOX (Figure S1, **Table S4**)  Gene expression changes defining the acute and chronic phases of selection for DOX resistant MCF7 cells. Edges 1–7, 2–4, 3–5 and 4–6 refer to the numbering system described in Fig. S1. For example, Edge 1–7 refers to genes that are unchanged during acute exposure and down-regulated during chronic exposure.(DOCX)  Click here for additional data file
Genes (71): AKR7A2, AKT1, ARL6IP1, ATRIP, COQ8A, COX4I1, COX7A2, DNLZ, ECHS1, EDF1, EGR1, F2R, FAM177A1, FAU, FOSB, FRAT2, GAPDH, GGA1, H2AC17, H2AZ1, H3-3A, HGS, HSPB1, IFT38, IMPA2, ITIH5, LAIR1, LFNG, MATN2, MIF, MSH3, MTFP1, NBL1, NOP56, OAZ1, ORC6, PCLAF, PCNA, PGRMC1, PMPCA, POLR2F, PPP1CA, PTTG1, RACK1, RET, RHOT2, RNPS1, ROCK2, RPL32, RPL35, RPL38, RPL41, RPLP2, RPS10, RPS15, RPS19, RPS24, RPS27, SDHA, SHCBP1, SLC25A51, SLC44A4, SNRPB, SRSF5, SUMO3, TCAF1, TEX264, TRIM8, TSEN34, WDR74, ZP3

Column: pone.0084611.s011.docx-0-Edge_2-8_53_1
Genes (51): ADAP1, AKR1A1, AKR1C3, ALDH3B2, ANAPC13, APOD, ATIC, ATP9A, BCAS3, BNIPL, C1QTNF6, CA12, CCDC6, CD24, CD36, CEACAM6, CHURC1, COMMD3, DHRS2, FGD3, GMFB, HARS2, HSPB8, ID3, IFI27, IFI6, KRT80, KRT86, MPZL2, MYOF, NDUFA8, PLAAT3, PLSCR3, POLR3C, PRSS23, PSMA1, QPRT, RAB17, RAB25, RDH11, RFTN1, SCARB2, SERPINA5, SQLE, TDG, TFPI, TMEM87A, WBP2, XYLT2, ZBTB4, ZNF467

Column: pone.0084611.s011.docx-0-Edge_3-5_154_1
Genes (130): ACADVL, ACTG2, AGPAT2, AHCYL1, ALDH4A1, ANXA2, AP1S1, ARPC2, ATP1B3, ATP6AP1, ATP6V0E1, B2M, BASP1, BLOC1S4, BMP1, BSG, BTG2, BUD23, CALML5, CAPNS1, CCDC92, CCNQ, CD14, CD276, CHPF, CHPF2, CKAP4, CLTA, CLTB, CNPY2, CTSV, CYB5R1, CYFIP2, DDX24, DNAJB2, DPM3, ECH1, EIF3I, EIF4G1, ESRRA, FBXO22, FKBP2, FTL, G6PD, GABARAPL2, GADD45A, GADD45G, GHITM, GLB1, GLTP, GNS, GRN, H1-2, HFE, HLA-A, HOXC13, HPS6, HTATIP2, IKBKG, IMP3, IRAK1, ISG20, LAMC1, LAMP1, LASP1, LRP10, MANF, MAP1LC3B, MAP7D1, MED19, MRPL41, MRPS12, NENF, NIBAN2, NME1, NOMO2, P4HA2, P4HTM, PEPD, PEX16, PIGT, PINK1, PKM, PNPO, POLR2L, PRDX5, PRKAB1, PSAP, PSMB4, PSMB6, PSMD8, PTTG1IP, RABAC1, RBM42, REXO2, RHOC, RNASET2, RPN1, RPN2, RPS27L, RRBP1, RTL8C, SCAND1, SDC4, SDF4, SELENOS, SERPINA3, SERPINB1, SLC41A3, SNTB2, SPNS1, SQSTM1, STOM, STX16, TMED9, TMEM115, TOR3A, TRAPPC2L, TSC22D1, TSC22D3, TUBA4A, UBE2F, UNKL, VCL, YIF1A, YWHAG, ZDHHC8, ZNF263, ZNF622, ZNF79

Column: pone.0084611.s011.docx-0-Edge_4-6_118_1
Genes (96): AKR1C2, ANP32B, ATP6V1B1, CASP2, CAV1, CCDC34, CCNB2, CCNI, CD44, CDCA5, CENPN, CKLF, CSE1L, DEK, E2F2, ESD, EVL, FBL, FLNB, GFRA1, GGCT, GINS2, H1-3, H1-5, H3C3, H4C3, H4C5, HACL2, HNRNPD, HNRNPR, HPRT1, IGFBP5, LSM5, MCM3, MCM6, MCM7, MSH6, MT1A, MT2A, MUC1, MYB, MYL6B, MYO5C, NACA, NET1, NFIC, NOL11, NONO, NOP53, NSA2, NUP62, PAICS, PCLAF, PMPCB, PNN, POLA2, PPP1CC, PRC1, RAB11A, RAMP3, RBMX, RFC4, RPL17, RPL22, RPL36AL, RPL4, RPS27A, RPS5, RPS6KB1, RRM1, SAE1, SF3B3, SLC27A3, SPDEF, SSBP1, STAT2, STC2, TIMELESS, TMEM109, TMEM14C, TMEM64, TOMM7, TOP2A, TOP2B, TPD52L1, TPM1, TTC3, TUBA1A, TUBA1C, TUBB, UGCG, UGDH, VEZF1, VMP1, WDR54, XBP1

Column: pone.0084611.s008.docx-0-DOX_on_MCF7_47_-_UP_1
Caption: differentially expressed, both up and down, when comparing DOXSel with parental cells (Fig. 1C; **Table S1**)  Differential gene expression changes following selection of MCF7 cells for DOX resistance. Genes differentially expressed over 2-fold (FC) are shown. The numbers in parenthesis reflect the total number of genes in each list. “DOX on MCF7” indicates that gene expression changes were compared between DOX selected MCF7 cells and parental MCF7 cells. The array did not contain probes for MDR-1 or BCRP.(DOCX)  Click here for additional data file
Genes (43): ACTA2, ALDH3B2, APOD, BASP1, C1QTNF6, CD36, CDKN1A, CEACAM6, CTSD, CTSH, CTSL, CYB5R1, DHRS2, DUSP3, EPAS1, FGD3, G6PD, GDF15, GNS, HSPB8, ID3, IFI27, IFI6, ISG15, LXN, MAGED1, MYLIP, PPT1, PSAP, QPRT, RABAC1, RASD1, RFTN1, S100P, SERPINA3, SERPINA5, ST3GAL1, STAT1, STOM, TENT5A, TFPI, TGFBI, TSC22D3

Column: pone.0084611.s008.docx-0-DOX_on_MCF7_73_-_DOWN_1
Genes (57): AURKA, CA2, CAV1, CCN2, CCNB2, CCNF, CDC20, CDCA3, CDCA5, CDKN3, CDT1, CENPN, CKS1B, CKS2, E2F2, FEN1, FOS, FOSB, GFRA1, GINS2, H1-3, H1-5, H2AC13, H2AC14, H2AC15, H2AC17, H2AZ1, H3C14, H3C3, H3C4, H4C3, H4C5, HEY2, HMGB2, IGFBP5, KIFC1, LCN2, MCM7, MT1A, MT2A, MUC1, MYB, NBPF20, NUDT1, NUSAP1, PCLAF, PCP4, PHGDH, PRC1, PTTG1, RAMP3, RFC4, SPC24, TK1, TOP2A, TUBA1B, UBE2C

Column: pone.0084611.s009.docx-0-DOX48_on_MCF7_-_UP_550_edge_3_1
Caption: baseline expression in DOXSel cells (compare the volcano plots in Figs. 1D and 1E; **Table S2**)  Gene expression changes in MCF7 cells comparing parental cells after a 48 hour treatment with 1 µM DOX, and comparing DOX selected cells with cells after the 48 hour treatment. Edges 3, 4, 7 and 8 refer to the numbering system shown in Fig. S1.(DOCX)  Click here for additional data file
Genes (443): ABCB6, ABHD5, ABTB3, ACAA1, ACADVL, ACLY, ACOT7, ACTA2, ACTG2, ADA, ADAM15, ADCK5, ADCY3, ADM, ADRM1, AEN, AGBL5, AGPAT2, AHCYL1, AK1, ALDH4A1, ALDOA, ANXA2, AP1S1, AP2S1, AP3B2, ARFGAP1, ARHGEF18, ARPC2, ARPC5L, ATF3, ATOX1, ATP1A1, ATP1B3, ATP5MF, ATP6AP1, ATP6V0B, ATP6V0C, ATP6V0D1, ATP6V0E1, ATP6V1E1, ATP6V1F, AURKAIP1, AVPI1, B2M, B4GALT1, BAIAP2, BASP1, BAX, BCAP31, BLOC1S4, BMP1, BMP7, BRMS1, BRPF1, BSG, BTG2, BUD23, CABYR, CALML5, CAPNS1, CCDC3, CCDC92, CCM2, CCND3, CCNQ, CCS, CD14, CD151, CD276, CD81, CDC25B, CDC37, CDIPT, CDKN1A, CDR2L, CEBPA, CEBPB, CFL1, CHPF, CHPF2, CHSY1, CIAO2B, CIB1, CKAP4, CKS2, CLPTM1, CLTA, CLTB, CNFN, CNPY2, CORO1B, COX5B, COX6B1, COX8A, CRELD2, CRISPLD2, CSNK2B, CST3, CTH, CTNNA1, CTSB, CTSL, CTSV, CYB5R1, CYC1, CYFIP2, CYTH2, DACT3, DBI, DCAF7, DCXR, DDOST, DDX24, DEDD2, DEXI, DGKQ, DGUOK, DHDH, DHRS3, DNAJB2, DOLK, DPM3, DPYSL4, DRAP1, DUSP5, DYNLL1, ECH1, EHD1, EI24, EIF2B2, EIF3I, EIF4A3, EIF4G1, ENDOG, EPAS1, ESPN, ESRRA, EXOC7, FADS1, FAM53C, FAM89A, FASN, FBXO22, FDX2, FGFR3, FGFRL1, FKBP2, FOXC1, FSCN1, FTL, FUCA1, FZD9, G6PD, GABARAPL2, GADD45A, GADD45B, GADD45G, GALR2, GDF15, GHITM, GLB1, GLIPR2, GLS2, GLTP, GM2A, GNAS, GNS, GPAA1, GPC1, GPRC5C, GPS1, GPS2, GPX4, GRIN2C, GRN, GRPEL1, GUK1, GYG1, H1-2, H2AC18, H2AC20, H2AC21, H2AC25, H2AC8, H2AJ, H2BC12, H2BC21, H3-3A, H3-3B, HAGH, HBEGF, HES2, HES6, HFE, HIC2, HLA-A, HLA-E, HOXA5, HOXC13, HPCAL1, HPS6, HRAS, HSPA1A, HTATIP2, ID2, IDH2, IKBKG, IL17D, IMP3, INPP1, INPPL1, IRAK1, IRX2, ISCU, ISG15, ISG20, ITPRIPL2, JAG2, KAT8, KCTD5, KIAA2013, KREMEN2, LAMC1, LAMP1, LAMTOR2, LAPTM4B, LASP1, LMF2, LMNA, LRP10, LRPAP1, MAFB, MAN1B1, MANF, MAP1LC3B, MAP7D1, MCOLN1, MDH2, MDK, MED19, METRN, MFGE8, MGAT1, MIB2, MLEC, MMP15, MRPL33, MRPL41, MRPL53, MRPS12, MRPS6, MSX1, MTCH1, MXD4, MYL6, NACC2, NADSYN1, NARF, NCOA4, NDUFA13, NDUFA7, NDUFB2, NENF, NEU1, NIBAN2, NINJ1, NMB, NME1, NME1-NME2, NOMO2, NOTCH1, NPEPL1, NSMF, NTRK1, NUDT16L1, NXF1, ODC1, OTUB1, P4HA2, P4HTM, PAM16, PDLIM7, PEPD, PEX16, PGAP6, PGD, PHETA1, PHLDA2, PHPT1, PHYH, PIGT, PINK1, PKM, PNPO, POLDIP3, POLR2A, POLR2H, POLR2L, POR, PPM1D, PRDX1, PRDX5, PRDX6, PRKAB1, PRMT1, PRNP, PRR7, PSAP, PSMB10, PSMB4, PSMB6, PSMD8, PTPN1, PTTG1IP, RAB37, RAB7A, RABAC1, RALGDS, RAP1GAP, RASD1, RBM38, RBM42, RBPMS2, REXO2, RFNG, RHBDD2, RHBDF1, RHBDF2, RHOC, RNASET2, ROM1, RPL34, RPN1, RPN2, RPS27L, RRAGA, RRBP1, RTL8C, S100A13, S100P, SAC3D1, SAT1, SBF1, SCAND1, SCYL1, SDC1, SDC4, SDF4, SELENOK, SELENOS, SERF2, SERPINA3, SERPINB1, SERPINE2, SERPINH1, SERTAD1, SFN, SIRPA, SLC25A25, SLC25A39, SLC29A4, SLC2A8, SLC30A3, SLC33A2, SLC3A2, SLC41A3, SLC49A4, SLC6A8, SLC7A5, SLC9A1, SMAP2, SNTB2, SOD1, SOD2, SPHK1, SPNS1, SQSTM1, SRF, SSR4, STOM, STUB1, STX16, STX5, SULF2, SURF1, SUSD6, SYNM, SYVN1, TAP1, TAX1BP3, TBX2, TENT5A, TESC, TESK1, TFF1, TFF3, TLCD1, TMA7, TMBIM6, TMED9, TMEM115, TMEM134, TMEM158, TMEM208, TNFRSF10B, TOR3A, TP53I13, TP53I3, TPI1, TRAPPC2L, TSC22D1, TSC22D3, TSPAN17, TSPAN4, TSPO, TUBA4A, TYMS, UBA52, UBB, UBE2F, UBL5, UFSP1, UNC93B1, UNKL, UPP1, UQCRQ, VASN, VCL, VPS37D, WDR1, XPC, YBX3, YIF1A, YWHAG, ZDHHC8, ZDHHC9, ZNF263, ZNF324, ZNF593, ZNF622, ZNF79, ZNHIT1

Column: pone.0084611.s009.docx-0-DOX48_on_MCF7_-_DOWN_186_edge_4_1
Genes (150): AARS1, ACKR3, AKR1C2, ANP32B, ATP5MC2, ATP5PO, ATP6V1B1, CASP2, CAV1, CCDC34, CCN5, CCNB2, CCND1, CCNI, CD24, CD44, CDCA5, CDK4, CENPN, CKLF, CLIC1, COA3, COPS5, CSE1L, CXXC5, DDX1, DEK, DNMT1, DPY30, DYNLT2B, E2F2, EIF3E, EIF4A2, ENY2, EPRS1, ESD, EVL, FBL, FLNB, GFRA1, GGCT, GINS2, GNL3L, GPER1, GSTO1, H1-3, H1-5, H3C3, H4C3, H4C5, HACD3, HACL2, HEATR6, HNRNPA2B1, HNRNPD, HNRNPR, HPRT1, HSP90AA1, IGFBP5, KPNB1, LDHA, LSM2, LSM5, LXN, MCM3, MCM6, MCM7, MLPH, MRFAP1, MRPL22, MRPL24, MRPL3, MSH6, MT1A, MT2A, MUC1, MYB, MYL6B, MYO5C, NACA, NET1, NFIC, NOL11, NONO, NOP53, NSA2, NUP62, PAICS, PCLAF, PMPCB, PNN, POLA2, PPP1CC, PRC1, PRR15L, PSMA4, RAB11A, RAMP3, RBMX, RFC4, RHOBTB3, RPL17, RPL22, RPL36AL, RPL4, RPS27A, RPS5, RPS6KB1, RRM1, RWDD1, SAE1, SF3B3, SLC27A3, SLC38A1, SLC38A2, SLC44A1, SLC7A2, SMARCA4, SPDEF, SRP9, SRSF6, SSBP1, STAT2, STC2, SYTL2, TACSTD2, TBC1D9, TFPI, TIMELESS, TMBIM4, TMEM109, TMEM14B, TMEM14C, TMEM64, TOMM7, TOP2A, TOP2B, TPD52L1, TPM1, TTC3, TUBA1A, TUBA1B, TUBA1C, TUBB, UGCG, UGDH, VEZF1, VMP1, WDR54, XBP1

Column: pone.0084611.s009.docx-0-DOX_on_DOX48_-_UP_121_edge_8_1
Genes (105): AARS1, ACKR3, ADAP1, AKR1A1, AKR1C3, ALDH3B2, ANAPC13, APOD, ATIC, ATP5MC2, ATP5PO, ATP9A, BCAS3, BNIPL, C1QTNF6, CA12, CCDC6, CCN5, CCND1, CD24, CD36, CDK4, CEACAM6, CHURC1, CLIC1, COA3, COMMD3, COPS5, CXXC5, DDX1, DHRS2, DNMT1, DPY30, DYNLT2B, EIF3E, EIF4A2, ENY2, EPRS1, FGD3, GMFB, GNL3L, GPER1, GSTO1, HACD3, HARS2, HEATR6, HNRNPA2B1, HNRNPD, HSP90AA1, HSPB8, ID3, IFI27, IFI6, KPNB1, KRT80, KRT86, LDHA, LSM2, LXN, MLPH, MPZL2, MRFAP1, MRPL22, MRPL24, MRPL3, MYOF, NDUFA8, PLAAT3, PLSCR3, POLR3C, PRR15L, PRSS23, PSMA1, PSMA4, QPRT, RAB17, RAB25, RDH11, RFTN1, RHOBTB3, RWDD1, SCARB2, SERPINA5, SLC38A1, SLC38A2, SLC44A1, SLC7A2, SMARCA4, SQLE, SRP9, SRSF6, SYTL2, TACSTD2, TBC1D9, TDG, TFPI, TMBIM4, TMEM14B, TMEM87A, TUBA1B, WBP2, XBP1, XYLT2, ZBTB4, ZNF467

Column: pone.0084611.s009.docx-0-DOX_on_DOX48_-_DOWN_498_edge_7_1
Genes (391): ABCB6, ABHD5, ABTB3, ACAA1, ACLY, ACOT7, ACTA2, ADA, ADAM15, ADCK5, ADCY3, ADM, ADRM1, AEN, AGBL5, AGPAT2, AK1, AKR7A2, AKT1, ALDOA, AP1S1, AP2S1, AP3B2, ARFGAP1, ARHGEF18, ARL6IP1, ARPC5L, ATF3, ATOX1, ATP1A1, ATP1B3, ATP5MF, ATP6V0B, ATP6V0C, ATP6V0D1, ATP6V1E1, ATP6V1F, ATRIP, AURKAIP1, AVPI1, B4GALT1, BAIAP2, BAX, BCAP31, BMP7, BRMS1, BRPF1, CABYR, CCDC3, CCM2, CCND3, CCS, CD151, CD81, CDC25B, CDC37, CDIPT, CDKN1A, CDR2L, CEBPA, CEBPB, CFL1, CHSY1, CIAO2B, CIB1, CKS2, CLPTM1, CNFN, COQ8A, CORO1B, COX4I1, COX5B, COX6B1, COX7A2, COX8A, CRELD2, CRISPLD2, CSNK2B, CST3, CTH, CTNNA1, CTSB, CTSL, CYC1, CYTH2, DACT3, DBI, DCAF7, DCXR, DDOST, DEDD2, DEXI, DGKQ, DGUOK, DHDH, DHRS3, DNLZ, DOLK, DPYSL4, DRAP1, DUSP5, DYNLL1, ECHS1, EDF1, EGR1, EHD1, EI24, EIF2B2, EIF4A3, ENDOG, EPAS1, ESPN, EXOC7, F2R, FADS1, FAM177A1, FAM53C, FAM89A, FASN, FAU, FDX2, FGFR3, FGFRL1, FOSB, FOXC1, FRAT2, FSCN1, FUCA1, FZD9, G6PD, GADD45A, GADD45B, GALR2, GAPDH, GDF15, GGA1, GLIPR2, GLS2, GM2A, GNAS, GPAA1, GPC1, GPRC5C, GPS1, GPS2, GPX4, GRIN2C, GRPEL1, GUK1, GYG1, H2AC17, H2AC18, H2AC20, H2AC21, H2AC25, H2AC8, H2AJ, H2AZ1, H2BC12, H2BC21, H3-3A, H3-3B, HAGH, HBEGF, HES2, HES6, HGS, HIC2, HLA-A, HLA-E, HOXA5, HPCAL1, HRAS, HSPA1A, HSPB1, ID2, IDH2, IFT38, IL17D, IMPA2, INPP1, INPPL1, IRX2, ISCU, ISG15, ITIH5, ITPRIPL2, JAG2, KAT8, KCTD5, KIAA2013, KREMEN2, LAIR1, LAMTOR2, LAPTM4B, LFNG, LMF2, LMNA, LRPAP1, MAFB, MAN1B1, MATN2, MCOLN1, MDH2, MDK, METRN, MFGE8, MGAT1, MIB2, MIF, MLEC, MMP15, MRPL33, MRPL53, MRPS12, MRPS6, MSH3, MSX1, MTCH1, MTFP1, MXD4, MYL6, NACC2, NADSYN1, NARF, NBL1, NCOA4, NDUFA13, NDUFA7, NDUFB2, NEU1, NINJ1, NMB, NME1-NME2, NOP56, NOTCH1, NPEPL1, NSMF, NTRK1, NUDT16L1, NXF1, OAZ1, ODC1, ORC6, OTUB1, PAM16, PCLAF, PCNA, PDLIM7, PGAP6, PGD, PGRMC1, PHETA1, PHLDA2, PHPT1, PHYH, PKM, PMPCA, POLDIP3, POLR2A, POLR2F, POLR2H, POR, PPM1D, PPP1CA, PRDX1, PRDX6, PRMT1, PRNP, PRR7, PSMB10, PTPN1, PTTG1, RAB37, RAB7A, RACK1, RALGDS, RAP1GAP, RASD1, RBM38, RBPMS2, RET, RFNG, RHBDD2, RHBDF1, RHBDF2, RHOT2, RNPS1, ROCK2, ROM1, RPL32, RPL34, RPL35, RPL38, RPL41, RPLP2, RPS10, RPS15, RPS19, RPS24, RPS27, RRAGA, S100A13, S100P, SAC3D1, SAT1, SBF1, SCYL1, SDC1, SDHA, SELENOK, SERF2, SERPINE2, SERPINH1, SERTAD1, SFN, SHCBP1, SIRPA, SLC25A25, SLC25A39, SLC25A51, SLC29A4, SLC2A8, SLC30A3, SLC33A2, SLC3A2, SLC44A4, SLC49A4, SLC6A8, SLC7A5, SLC9A1, SMAP2, SNRPB, SOD1, SOD2, SPHK1, SRF, SRSF5, SSR4, STUB1, STX5, SULF2, SUMO3, SURF1, SUSD6, SYNM, SYVN1, TAP1, TAX1BP3, TBX2, TCAF1, TENT5A, TESC, TESK1, TEX264, TFF1, TFF3, TLCD1, TMA7, TMBIM6, TMEM134, TMEM158, TMEM208, TNFRSF10B, TP53I13, TP53I3, TPI1, TRIM8, TSEN34, TSPAN17, TSPAN4, TSPO, TYMS, UBA52, UBB, UBL5, UFSP1, UNC93B1, UPP1, UQCRQ, VASN, VPS37D, WDR1, WDR74, XPC, YBX3, ZDHHC9, ZNF324, ZNF593, ZNHIT1, ZP3
